Paper: PMC11233968
Gene lists read by software from the paper's tables and supplementary files (Rummagene). Names were converted to human gene symbols, whatever the organism studied; row order is not kept.

Column: mmc4.xlsx-Control_vs_Experimental_Summary-Control_cell_and_Experimental_Lung_met__Summary; mmc4.xlsx-Control_vs_Experimental_sgRNA-Control_cell_and_Experimental_Lung_met__sgRNA; mmc4.xlsx-Control_vs_Experimental_count-Control_cell_and_Experimental_Lung_met__sgRNA; mmc5.xlsx-Primary_vs_lungmet__Summary-Control_Primary_and_Experimental_Lung_met__Summary; mmc5.xlsx-Primary_vs_lung_met__sgRNA-Control_Primary_and_Experimental_Lung_met__sgRNA; and 1 more
Genes (438): HIC1 MTF2 HOMEZ ACTL6B ASXL2 SFMBT1 ALKBH3 BCOR KDM5A RNF20 TIPARP SIN3B GADD45A CSNK2A1 BRD4 SAP30 HDAC11 PARP1 UBE2C PADI6 KDM3B PRDM6 SETD1B SIRT2 BAZ2B HOXC10 PSD3 FKBP1A ZBTB40 PHF20 ZSCAN21 ATR CDCA7L APOBEC2 UBA1 SIRT3 SSRP1 WDR77 SIAH2 KMT2C GTF3C4 DAXX DMRTA1 PARP8 SETD5 DNMT3B HDAC3 PRDM13 HDAC1 SUV39H2 PRKAA1 AURKA PPIB MECP2 MTA3 TRIM13 SIRT5 KDM4B USP27X HNRNPA2B1 FBXL19 CBX2 ZHX1 EP300 ASH1L CDA RPS6KA5 PRDM11 RPS6KA3 MYC CBX7 UHRF1 USP13 NEDD4L ING3 ATRX ALKBH2 KMT5C CBX3 UBE2E3 PAX6 PRDM12 CHD1 UBE2N KDM5B HDAC5 ASAP1 PRMT2 PRDM8 NAP1L2 ASH2L MORF4L1 TP53 BMI1 SIRT7 NCOA3 GPS2 SUB1 CREBBP PARP6 SMARCE1 RING1 PHF1 TLK1 CHAF1A PHF20L1 NSD3 BRCA1 BRDT ELP4 POLR2B ZBTB12 FIZ1 PRDM4 FLYWCH1 SMARCD3 MCL1 TRDMT1 PARP2 CDYL2 PCNA RFXAP BUB3 USP34 KDM5C BRD7 PAX5 KAT2B ATAD2B KMT2B ACTR5 SFMBT2 JADE1 UBE2A HLTF CHD9 CDK2AP1 ASXL3 HASPIN CHD8 FKBP2 NCOR2 USF2 MRGBP SUV39H1 KDM3A FOXA1 NAA10 CXXC1 JMJD6 RPS19BP1 JUNB BRD8 KMT2E H2AZ1 KDM6A KDM7A PRDM14 GTF3C5 KAT6A WDR82 KMT5B CDYL SETD2 PADI4 ATAD2 MBD1 BRD9 BRD1 FBXO17 CBX8 PCGF2 PRMT5 YWHAQ FTSJ3 BPTF NCOA1 EID1 PRMT7 ZHX2 IWS1 RUNX1 HAT1 SMYD5 TET1 CHAF1B PCMT1 TAF3 ZBED5 ARIH2 HDAC4 ADA SMYD4 UTY UBE3A MTR USP35 UBA7 NR2C1 ATXN3 POGZ LRWD1 SMYD3 PRDM9 RNF2 CTSL SETDB1 HNRNPA0 SETD7 DMAP1 CHD7 ZBTB9 PARP9 EDF1 PKNOX1 ADPRS JMJD1C RBBP4 KMT5A PRDM1 PHIP USP51 KAT2A RBBP7 MECOM TAF9B FKBP5 MGMT BRWD1 CHD1L NOC2L TFAP2A MBD3 CBX6 HDAC7 PADI1 TOX4 RNF24 ART1 TRIM37 DCTD ZMYND8 PARP12 TET2 SETDB2 SP100 SMARCA4 PARP3 SUZ12 HDAC10 BRPF3 WNT5A NONO EHMT2 PARP16 PRDM10 DZIP3 INO80 ELP2 CHD2 RBBP5 GADD45B DNMT1 UBE4A KAT7 SETD3 EZH2 RPA1 NAP1L1 EMG1 SMARCA2 SETD4 RFXANK ING4 CSNK2B SMYD1 DNMT3L UBE2B TRIM28 CLOCK KDM1A KAT5 PARP10 PRDM2 SP110 BRWD3 SIRT6 KMT2A NAA15 KDM8 PRDM15 BRD2 SATB1 CBX4 EZH1 UBE2E1 SP140 CHD6 PARG TRIM33 HIRA PRMT1 VRK2 KDM4D BOP1 PBX1 UBE2M ZBTB33 PHF2 RNF40 SMARCD1 KDM4A ASXL1 PRDM16 PBRM1 ZBTB21 EED KDM6B FBXO44 GATAD2A HNRNPA1 KDM2B SAP30L RPS6KA4 WDR5 SIN3A RPA3 LNX1 MBD4 HCFC1 PARP14 JARID2 PARP4 PHF8 SIRT4 PARP11 PRMT6 FUS SKIC8 METTL8 KAT6B L3MBTL3 JMJD4 PAXIP1 PRKAA2 ERG ELP1 EPC1 PADI3 SIRT1 SMARCA5 RC3H1 JMJD8 DNMT3A SETD1A FUBP3 UBE2Q2 BRPF1 KDM2A ING2 APOBEC4 MSL3 PPARGC1A CHD4 EHMT1 USP22 NSD1 DIDO1 ING5 CECR2 BCL2 TRIM24 ADPRH SETMAR DOT1L CDK9 KDM1B AURKB PADI2 MBD2 UBE2I FBXW9 PRKCD FOXQ1 KAT8 CHD5 SMARCA1 TET3 KDM4C TRIM66 PRMT3 EP400 HDAC9 MTA1 CHD3 LCOR HDAC8 SUDS3 RFX5 SP5 MEN1 HELLS COP1 BATF3 ADAR ATM MTA2 NAP1L3 ARID1A PRMT8 PAX9 ERCC5 KDM5D CUX1 PRDM5 TFAP2C PSIP1 SMARCC2 AICDA MORF4L2 CBX5 GATAD2B NR0B2 SIK1 ZMYND11 HDAC6 ACTL6A ZHX3 SMYD2 JAK2 HDAC2 NCOR1 BRD3 CDC34 RNF217 PAG1 NSD2 ELP3
